Gene lists read by software from the paper's tables and supplementary files (Rummagene). Names were converted to human gene symbols, whatever the organism studied; row order is not kept.

Genes (71): B3GNT9, SEC24D, SUMF2, PIGV, ST8SIA6, B3GNT2, PGM3, GALNT3, C1GALT1, UGGT1, PIGG, FUT8, PIGS, GNPNAT1, ALG14, MGAT4A, GALNT2, DDOST, B4GALT1, GALNT6, PIGK, ALG12, GCNT1, MUC16, MUC5AC, ARSJ, MAN1A2, ST6GALNAC3, TUSC3, MGAT3, ALG8, MUC13, PIGT, EDEM3, PIGW, ALG5, LMAN1, PIGO, GANAB, DPAGT1, MUC5B, MUC6, PIGF, UGGT2, ALG11, MLEC, SEC23A, F7, GALNT7, PIGC, B4GALT5, QTGAL, FURIN, ARSL, SAR1B, ARSB, GALNTL6, B4GALT6, CANX, ST6GAL1, ARSG, GALNT12, ALG1, SEC31A, PDIA3, PIGB, MGAT5, PMM2, B3GNT3, RPN2, PIGM
Column: JCMM-24-6283-s002.xlsx-71_genes_displayed_yes-PROBE
Caption: yes in column of core enrichment, were obtained for univariate Cox regression analysis (Table **S1**)  Table S1  Click here for additional data file

Genes (18): ALG1, DDOST, B4GALT1, ARSL, ALG11, MUC13, GANAB, PIGF, PIGT, PDIA3, DPAGT1, FURIN, GALNT7, PGM3, GALNT12, UGGT2, GALNTL6, CANX
Column: JCMM-24-6283-s002.xlsx-18_mRNAs-gene
Caption: yes in column of core enrichment, were obtained for univariate Cox regression analysis (Table **S1**)  Table S1  Click here for additional data file

Paper: PMC7294153
